Paper: PMC8753376 (part 1 of 3)
Source: Rummagene, which extracts columns of genes from supplementary tables. Genes are given as human symbols even where the study used another organism, and not in the table's order.

Column: mmc2.xlsx-S5_FL5_C28vsC12_DEGs-gene_id
Caption: 42 genes (L81) were upregulated with log2 fold change (FC) > 2 (Figure 3A; **Tables S5–S8**)  Document S2. Tables S5–S11
Genes (85): ABHD14B, ACTA1, ALDH1L2, APCDD1L, APH1B, ASB1, BCL2L2, BMP3, C11orf21, CFH, CREB5, DCTN5, DGKI, DIRAS1, DLL4, ELK4, ENTPD1, ESM1, F11R, FAM217B, FKTN, GPRASP3, HMGA2, HNRNPA1L2, IGSF10, INHBE, INSIG2, IPO4, JUND, KCNA4, KCTD21, KCTD7, KLF7, LMX1A, LPAR6, MAP3K20, MAP3K9, MEX3C, MGAT4C, MINDY2, MS4A6A, MYL2, NHSL2, NOTCH4, NPIPA8, NPPB, NTF4, NUDT3, PALM2AKAP2, PAQR8, PCDHGC3, PLA2G4B, PLAC1, PPP1R3C, PTGS1, PTPRQ, RBAK, RIPPLY3, SALL2, SAMD12, SMAD5, SPOCK2, SUOX, SYNGR3, SYT7, TAGAP, TDRP, TP53INP2, TPPP3, TRPM3, TSN, TTPAL, TUB, TXNDC5, VPS37D, ZBED6, ZBTB38, ZBTB9, ZC3H11A, ZNF260, ZNF468, ZNF551, ZNF570, ZNF773, ZNF778

Column: mmc2.xlsx-S5_FL5_C28vsC12_DEGs-gene_name
Caption: 42 genes (L81) were upregulated with log2 fold change (FC) > 2 (Figure 3A; **Tables S5–S8**)  Document S2. Tables S5–S11
Genes (86): ABHD14B, ACTA1, ALDH1L2, APCDD1L, APH1B, ASB1, BCL2L2, BMP3, C11orf21, CFH, CREB5, DCTN5, DGKI, DIRAS1, DLL4, ELK4, ENTPD1, ESM1, F11R, FAM217B, FKTN, GPRASP3, HMGA2, HNRNPA1L2, IGSF10, INHBE, INSIG2, IPO4, JUND, KCNA4, KCTD21, KCTD7, KLF7, LMX1A, LPAR6, MAP3K20, MAP3K9, MEX3C, MGAT4C, MINDY2, MS4A6A, MT-ATP6, MYL2, NHSL2, NOTCH4, NPIPA8, NPPB, NTF4, NUDT3, PALM2AKAP2, PAQR8, PCDHGC3, PLA2G4B, PLAC1, PPP1R3C, PTGS1, PTPRQ, RBAK, RIPPLY3, SALL2, SAMD12, SMAD5, SPOCK2, SUOX, SYNGR3, SYT7, TAGAP, TDRP, TP53INP2, TPPP3, TRPM3, TSN, TTPAL, TUB, TXNDC5, VPS37D, ZBED6, ZBTB38, ZBTB9, ZC3H11A, ZNF260, ZNF468, ZNF551, ZNF570, ZNF773, ZNF778

Column: mmc2.xlsx-S6_FL8_C35vsC7_DEGs-gene_id; mmc2.xlsx-S6_FL8_C35vsC7_DEGs-gene_name
Caption: 42 genes (L81) were upregulated with log2 fold change (FC) > 2 (Figure 3A; **Tables S5–S8**)  Document S2. Tables S5–S11
Genes (90): ADCY2, ADGRG1, ADM2, ALDH1A3, ANXA1, BRSK2, CAMKV, CCL2, CLDN6, CLEC19A, COL11A1, COL12A1, CRABP1, CTXND1, CXCR4, CYP26A1, CYP26C1, DAG1, DCX, DPYSL5, DRAXIN, DTX4, EBF2, EMP1, GDF7, GFRA1, GPRASP1, HSPA1A, INHBE, ITGB8, JAM2, KCNH8, KCNK10, KCNQ2, KIF5A, KLHDC8A, LBH, LYPD1, MAGEA2, MBNL3, METRN, MMRN1, MTTP, NEFM, NOVA2, NR2F1, NR2F2, NRG1, NTN1, ORAI3, PAK3, PALM2AKAP2, PAX6, PDP1, PIK3R2, PLP1, POU3F2, PPFIA4, PPM1E, PTX3, RAX, RFX4, RGMA, RGPD1, RTL10, SACS, SCUBE2, SEMA5B, SFRP2, SHC3, SHROOM3, SIX3, SLC6A15, SLC7A11, SOST, SOX1, SOX2, SOX21, SOX3, SP8, SPP1, STMN2, TP53INP2, TTYH1, TXNDC5, UTP14C, VGLL3, WNT1, ZC3H11A, ZIC2

Column: mmc2.xlsx-S7_L23_C6vsC3_DEGs-gene_id
Caption: 42 genes (L81) were upregulated with log2 fold change (FC) > 2 (Figure 3A; **Tables S5–S8**)  Document S2. Tables S5–S11
Genes (75): ACVR2B, ADCYAP1, AKAP5, ALG11, APC, ARPC5, ASB1, B3GALT6, BLOC1S6, C5orf24, CHAMP1, DACT3, DCTN5, DGKI, DKK3, DRAM1, ENTPD1, ERBB4, FGF11, FKRP, FXYD1, GPRASP3, GPRIN3, HNRNPH2, HOXC4, HSPA12B, HYPK, IKZF5, IPO4, ITM2A, KLHL32, LAMB3, LPP, LRP11, LYRM7, MAP10, MAP2K6, MEX3C, MGP, MSRB3, MYH11, NHSL2, NUDT3, PAQR4, PCDHA11, PCDHGA10, PCDHGB7, PDP2, PGPEP1, PIK3R2, PRRG1, RAB5B, RNF182, RNF185, RPL36A-HNRNPH2, SACS, SH3GL2, SHISA3, SLC31A2, SLC5A7, SOSTDC1, TGOLN2, TRAPPC5, TRIM56, TUBB6, TXNDC5, ZBED6, ZBTB37, ZC3H11A, ZFP30, ZNF24, ZNF251, ZNF320, ZNF445, ZNF546

Column: mmc2.xlsx-S7_L23_C6vsC3_DEGs-gene_name
Caption: 42 genes (L81) were upregulated with log2 fold change (FC) > 2 (Figure 3A; **Tables S5–S8**)  Document S2. Tables S5–S11
Genes (76): ACVR2B, ADCYAP1, AKAP5, ALG11, APC, ARPC5, ASB1, B3GALT6, BLOC1S6, C5orf24, CHAMP1, DACT3, DCTN5, DGKI, DKK3, DRAM1, ENTPD1, ERBB4, FGF11, FKRP, FXYD1, GPRASP3, GPRIN3, HNRNPH2, HOXC4, HSPA12B, HYPK, IKZF5, IPO4, ITM2A, KLHL32, LAMB3, LPP, LRP11, LYRM7, MAP10, MAP2K6, MEX3C, MGP, MSANTD3-TMEFF1, MSRB3, MYH11, NHSL2, NUDT3, PAQR4, PCDHA11, PCDHGA10, PCDHGB7, PDP2, PGPEP1, PIK3R2, PRRG1, RAB5B, RNF182, RNF185, RPL36A-HNRNPH2, SACS, SH3GL2, SHISA3, SLC31A2, SLC5A7, SOSTDC1, TGOLN2, TRAPPC5, TRIM56, TUBB6, TXNDC5, ZBED6, ZBTB37, ZC3H11A, ZFP30, ZNF24, ZNF251, ZNF320, ZNF445, ZNF546

Column: mmc2.xlsx-S8_L81_C8vsC10_DEGs-gene_id; mmc2.xlsx-S8_L81_C8vsC10_DEGs-gene_name
Caption: 42 genes (L81) were upregulated with log2 fold change (FC) > 2 (Figure 3A; **Tables S5–S8**)  Document S2. Tables S5–S11
Genes (85): ABHD14B, ADNP, APC, AQP1, ARMCX5-GPRASP2, BCL2L2, BCL2L2-PABPN1, BTBD3, C1GALT1C1, C3, CCN4, CHAMP1, CHP1, CLDN6, COL8A1, CYP2W1, DACT3, DAG1, DCTN5, DGKI, DIRAS1, DNAJB5, DUSP3, EGFL6, ERBB4, F11R, FKRP, FRZB, GATA4, GCNT1, GET1-SH3BGR, GNG7, GPRASP1, GPX1, HOXC8, HSPA1A, ITPRIP, MAP3K15, MED29, MEX3C, MOG, MRM2, NIPA1, NME1-NME2, NR2C2, PAMR1, PCDHB5, PDP2, PIK3R2, PLXNA4, PRICKLE4, PRRG1, REL, RUNX1, S100A14, SH3PXD2B, SLC5A12, SLC7A2, STMN2, STON1-GTF2A1L, TMEM255A, TTR, TUB, TXNDC5, UBFD1, YJEFN3, ZBTB25, ZBTB38, ZBTB9, ZC3H10, ZC3H11A, ZNF133, ZNF135, ZNF264, ZNF280D, ZNF41, ZNF445, ZNF518A, ZNF551, ZNF555, ZNF613, ZNF619, ZNF641, ZNF778, ZSWIM9

Column: mmc2.xlsx-S10_Top_99_genes_Heat_Map_DETs-gene_id; mmc2.xlsx-S10_Top_99_genes_Heat_Map_DETs-gene_name; mmc2.xlsx-S11_Top_99_genes_Volcano_DETs-gene_name
Caption: 42 genes (L81) were upregulated with log2 fold change (FC) > 2 (Figure 3A; **Tables S5–S8**)  Document S2. Tables S5–S11
Genes (96): ACTB, AP3S1, APPL2, ARNT2, ATP6AP2, BMPER, CACNA1H, CAPNS1, CBFA2T2, CCNE1, CEP63, CLDND1, CLIC1, CNOT6L, CORO1C, CPLANE1, CTC1, CTHRC1, CYP2J2, DHCR24, DMD, DPYSL2, EIF5, ELP2, ENDOV, ETS1, FAM156A, FARP2, FRS2, G3BP1, GCFC2, GPI, GUCY1A1, INTS8, ISYNA1, LDHA, LDHB, LSM12, LY6E, MBNL3, METAP2, MLST8, NBEAL2, NCOR2, NFKB2, NOL8, NOLC1, NOMO1, OSBPL8, P4HB, PDCD2L, PHF23, PIP5K1A, PLD3, PLLP, POGLUT2, POLR1C, PPP1R26, PRDM10, PSMD13, PUM1, RAD17, RAP1B, RBM34, ROCK2, SECISBP2L, SH3YL1, SHMT2, SLC7A2, SMAD2, SMARCA2, SMC1A, SMN2, SP3, SSR1, ST3GAL1, ST3GAL5, ST6GAL1, TLK2, TMC6, TMEM214, TP53BP1, TPM4, TSPAN3, UBAP2L, UBE2V1, WRNIP1, XBP1, XIAP, ZEB2, ZMYND11, ZNF236, ZNF41, ZNF621, ZNF691, ZNF736

Column: mmc2.xlsx-S11_Top_99_genes_Volcano_DETs-Unnamed_8
Caption: 42 genes (L81) were upregulated with log2 fold change (FC) > 2 (Figure 3A; **Tables S5–S8**)  Document S2. Tables S5–S11
Genes (10): ACTB, CACNA1H, CPLANE1, CYP2J2, DMD, FRS2, GPI, MBNL3, ROCK2, TPM4

Column: mmc2.xlsx-S11_Top_99_genes_Volcano_DETs-Unnamed_9
Caption: 42 genes (L81) were upregulated with log2 fold change (FC) > 2 (Figure 3A; **Tables S5–S8**)  Document S2. Tables S5–S11
Genes (12): ARNT2, ATP6AP2, CACNA1H, CPLANE1, DPYSL2, FRS2, GPI, NOLC1, PUM1, ROCK2, SMN2, ZEB2

Column: mmc2.xlsx-S11_Top_99_genes_Volcano_DETs-Unnamed_13
Caption: 42 genes (L81) were upregulated with log2 fold change (FC) > 2 (Figure 3A; **Tables S5–S8**)  Document S2. Tables S5–S11
Genes (16): CEP63, CNOT6L, ELP2, GCFC2, INTS8, MBNL3, METAP2, NCOR2, NOL8, POLR1C, PUM1, SMAD2, SMARCA2, SMN2, ZNF236, ZNF41

Column: mmc6.xlsx-RI_FDR_0_69_p_0_05_no_duplicat-Unnamed_25; mmc6.xlsx-RI_Heat_Map_no_dupl_Z_score_cal-Unnamed_0
Caption: plotted as heatmaps based on their Z scores (Figure 4E; Figure S8; Tables S14, **S15**)  Table S15. Values for heatmap plot for splicing category RI
Genes (226): ABCB8, ABCF3, ACAD11, ACADVL, ACBD4, ACTG1, ADA, ADAMTS10, AKAP8L, ALAD, ANAPC5, ANKRD13D, AP1G2, ARL16, ARL6IP4, ASPG, ATAT1, ATP6V0B, BAX, BAZ2A, BCO2, BECN1, BSDC1, C6orf136, CARS1, CCDC159, CCDC180, CCDC24, CCNDBP1, CCNL2, CDC37, CDK10, CDK18, CDK5RAP3, CENPT, CHTOP, CIRBP, CLN3, COMMD3, COMMD4, COMTD1, COPS6, CPNE1, CPT1C, CTC1, DALRD3, DCAF15, DCXR, DDIT3, DDX3X, DENND6B, DERL2, DGKZ, DHRS12, DNAJC11, DOCK6, DPH7, DRG2, DTX3, DUS3L, DZIP3, EGFL8, EIF4A1, ELMO2, EME2, EWSR1, EXOC7, EXOSC10, FAM133B, FAM219B, FAM50A, FAM76B, FUS, FZD6, GALE, GBA2, GET4, GGA2, GPS2, GSAP, GSS, GTF3C1, GTPBP3, HARS1, HDAC6, HMG20B, HMGN1, HNRNPC, HNRNPH1, HPS4, IL17RB, IL17RC, ILK, IMP4, INTS3, JMJD8, KLC2, KMT2D, L3MBTL1, L3MBTL2, LLGL1, LMNA, LRCH4, LSS, LZTR1, MAN2C1, MAP3K12, MAP4K2, MARCHF6, MARS1, MDP1, METTL23, METTL2B, MFAP2, MPHOSPH8, MUTYH, MYL6, NAA10, NAGPA, NAPRT, NAT9, NBPF9, NECAP1, NEIL1, NELFE, NKIRAS2, NKTR, NME4, NONO, NOP2, NOSIP, NPEPPS, NR1H3, NRBP2, NUDT8, NUP54, NUP85, NXF1, PCBP4, PFDN5, PFKL, PHF1, PHGDH, PHKG2, PI4KA, PICK1, PIGQ, PIP4K2C, PITPNM1, PLXNB1, PNCK, PNISR, PNPT1, POLM, POLR1C, POLR2G, POMT1, PPIL2, PRMT5, PRPF39, PSME2, PSRC1, PTCD3, RAB15, RBM3, REV1, RGL3, RHBDF1, RHOT2, RMC1, RNF167, RPAP1, RPL10A, RPL17, RPP21, RPS16, RSRP1, SAT2, SCHIP1, SEMA3B, SGSM3, SH3BP2, SHFL, SMARCC2, SPG7, SPTAN1, SREK1, SRSF1, STUB1, STXBP2, SYVN1, TAF1D, TARDBP, TJAP1, TMEM138, TMEM161A, TMEM234, TMEM259, TNS3, TOP3B, TRAPPC6B, TRMT1, TRMT13, TRPM7, TSPAN4, TTC31, TTLL3, UBA5, UBXN1, USF2, USP11, VARS1, VILL, VPS28, VPS52, WDR13, WDR46, WDR55, WDTC1, ZFPL1, ZNF12, ZNF248, ZNF266, ZNF276, ZNF577, ZWINT

Column: mmc6.xlsx-RI_FDR_0_69_p_0_05_no_duplicat-Unnamed_26; mmc6.xlsx-RI_Heat_Map_no_dupl_Z_score_cal-Unnamed_1; mmc6.xlsx-RI_Heat_Map_no_dupl_Z_score_cal-Unnamed_14
Caption: plotted as heatmaps based on their Z scores (Figure 4E; Figure S8; Tables S14, **S15**)  Table S15. Values for heatmap plot for splicing category RI
Genes (224): ABCB8, ABCF3, ACAD11, ACADVL, ACBD4, ACTG1, ADA, ADAMTS10, AKAP8L, ALAD, ANAPC5, ANKRD13D, AP1G2, ARL16, ARL6IP4, ASPG, ATAT1, ATP6V0B, BAX, BAZ2A, BCO2, BECN1, BSDC1, C6orf136, CARS1, CCDC159, CCDC180, CCDC24, CCNDBP1, CCNL2, CDC37, CDK10, CDK18, CDK5RAP3, CENPT, CHTOP, CIRBP, CLN3, COMMD3, COMMD4, COMTD1, COPS6, CPNE1, CPT1C, CTC1, DALRD3, DCAF15, DCXR, DDIT3, DDX3X, DENND6B, DERL2, DGKZ, DHRS12, DNAJC11, DOCK6, DPH7, DRG2, DTX3, DUS3L, DZIP3, EGFL8, EIF4A1, ELMO2, EME2, EWSR1, EXOC7, EXOSC10, FAM133B, FAM219B, FAM50A, FAM76B, FUS, FZD6, GALE, GBA2, GET4, GGA2, GPS2, GSAP, GSS, GTF3C1, GTPBP3, HARS1, HDAC6, HMG20B, HMGN1, HNRNPC, HNRNPH1, HPS4, IL17RB, IL17RC, ILK, IMP4, INTS3, JMJD8, KLC2, KMT2D, L3MBTL1, L3MBTL2, LLGL1, LMNA, LRCH4, LSS, LZTR1, MAN2C1, MAP3K12, MAP4K2, MDP1, METTL23, METTL2B, MFAP2, MPHOSPH8, MUTYH, MYL6, NAA10, NAGPA, NAPRT, NAT9, NBPF9, NECAP1, NEIL1, NELFE, NKIRAS2, NKTR, NME4, NONO, NOP2, NOSIP, NPEPPS, NR1H3, NRBP2, NUDT8, NUP54, NUP85, NXF1, PCBP4, PFDN5, PFKL, PHF1, PHGDH, PHKG2, PI4KA, PICK1, PIGQ, PIP4K2C, PITPNM1, PLXNB1, PNCK, PNISR, PNPT1, POLM, POLR1C, POLR2G, POMT1, PPIL2, PRMT5, PRPF39, PSME2, PSRC1, PTCD3, RAB15, RBM3, REV1, RGL3, RHBDF1, RHOT2, RMC1, RNF167, RPAP1, RPL10A, RPL17, RPP21, RPS16, RSRP1, SAT2, SCHIP1, SEMA3B, SGSM3, SH3BP2, SHFL, SMARCC2, SPG7, SPTAN1, SREK1, SRSF1, STUB1, STXBP2, SYVN1, TAF1D, TARDBP, TJAP1, TMEM138, TMEM161A, TMEM234, TMEM259, TNS3, TOP3B, TRAPPC6B, TRMT1, TRMT13, TRPM7, TSPAN4, TTC31, TTLL3, UBA5, UBXN1, USF2, USP11, VARS1, VILL, VPS28, VPS52, WDR13, WDR46, WDR55, WDTC1, ZFPL1, ZNF12, ZNF248, ZNF266, ZNF276, ZNF577, ZWINT

Column: mmc6.xlsx-RI__values_for_heatmap_Plot-geneSymbol
Caption: plotted as heatmaps based on their Z scores (Figure 4E; Figure S8; Tables S14, **S15**)  Table S15. Values for heatmap plot for splicing category RI
Genes (74): ACAD11, ACBD4, ACTG1, AKAP8L, ANAPC5, ARL16, BAZ2A, BSDC1, CCDC180, CCNDBP1, CDK5RAP3, CENPT, CIRBP, COMTD1, COPS6, CPNE1, DALRD3, DDX3X, DERL2, DPH7, DTX3, DUS3L, EGFL8, EIF4A1, EME2, EXOC7, EXOSC10, FAM219B, FAM76B, FUS, GALE, GBA2, HARS1, HMGN1, HNRNPC, IL17RC, IMP4, L3MBTL1, MFAP2, MPHOSPH8, NBPF9, NEIL1, NKTR, NME4, NOSIP, NPEPPS, NR1H3, PHGDH, PHKG2, PIP4K2C, POLR1C, POLR2G, PPIL2, PSRC1, RAB15, RBM3, RGL3, RMC1, RNF167, RSRP1, SCHIP1, SPG7, SRSF1, STUB1, TARDBP, TMEM234, TRMT13, TTLL3, WDTC1, ZFPL1, ZNF12, ZNF248, ZNF266, ZNF577

Column: mmc7.xlsx-A5SS_FDR_0_53_p_0_05_no_duplic-Unnamed_25; mmc7.xlsx-A5SS_Heatmap_no_dup_Z_score_cal-Unnamed_0
Caption: as heatmaps based on their Z scores (Figure 4E; Figure S8; Tables S14, S15, **S16**)  Table S16. Values for heatmap plot for splicing category A5SS and A3SS
Genes (304): ABCA5, ABCB8, ACAA1, ACAD9, ADAMTS19, ADAMTS6, ADD1, AFG2B, AIRIM, ALG9, ALKBH6, ALS2CL, AP1G1, AP1G2, AP4M1, AREL1, ARHGAP26, ARHGEF40, ASAH1, ASAP3, ASPSCR1, ATAD2B, ATF7, ATOSA, ATP11B, ATXN2, AUP1, BDH2, BICD1, BLTP2, BLVRB, BRCA1, BUD23, BZW2, C12orf57, C18orf54, C6orf136, CALD1, CARD19, CASP3, CCDC24, CCDC57, CCDC91, CCHCR1, CDK10, CDK18, CDK5RAP3, CDK7, CENPC, CEP295, CEP41, CEP83, CFL2, CHIC2, CHMP4A, CIZ1, CLIP4, CLK3, CLPX, CMTR1, COPS3, CPEB1, CPNE1, CPSF7, CPT1C, CPT2, CREB3L4, CSPG5, DDX56, DET1, DISC1, DNAH14, DNAJC17, DNAJC19, DUS3L, DVL1, DYNC2I1, ECT2, EFR3A, ELMOD3, ESPL1, ETFRF1, EWSR1, EXD3, EZH2, FAHD2A, FAHD2B, FAM114A2, FASTK, FAXDC2, FBLIM1, FBXL12, FBXW5, FLNB, FLOT2, FOXP1, GALT, GAPVD1, GCFC2, GNL3, GOSR2, GPRC5C, HAUS1, HEMK1, HEY1, HOOK2, HUWE1, IFI27L1, IFI35, IFI6, IFT22, IKBKB, ILKAP, INPP4A, IRF2BP2, ITCH, ITPRID2, KANSL2, KAT6A, KBTBD2, KCTD18, KDM5C, KIAA0319L, KIF21A, L3MBTL1, LARP7, LAS1L, LIG1, LPIN3, LTBP1, MAGI2, MAPK10, MAPK8IP3, MAPRE3, MAU2, MBD5, MED23, MGME1, MLX, MMS19, MPRIP, MRPL11, MRPL52, MRRF, MTA3, MTCH1, MTF2, MTRF1L, MYL6, NAA10, NAA60, NCOR1, NCOR2, NDUFAF6, NEBL, NECAP1, NELFCD, NETO2, NEURL4, NFATC1, NOLC1, NPEPPS, NPHP1, NPRL2, NT5C, NTAN1, NUCB2, NUDT1, NUDT4, OCIAD1, OGFOD1, OPN3, OSGEPL1, OVGP1, PABPC4, PACS2, PARN, PASK, PCBP4, PEX5, PHKG2, PIDD1, PIGG, PIGT, PKMYT1, PLCB2, PLD3, PLEC, PLPPR2, PNCK, PNKP, POLM, PPP1R7, PRDM10, PRMT1, PRP4K, PRPS2, PSMA4, PTGES3L-AARSD1, PTK2, PTK2B, PYROXD1, PYROXD2, QARS1, RAB17, RABL2B, RAD51C, RBCK1, RDH13, REX1BD, RGS9, RHOC, RMP64, RPL17, RPP21, RPUSD1, SAMD11, SDAD1, SDR39U1, SELENBP1, SERF2, SERGEF, SF3B1, SGCE, SH3RF2, SLC25A19, SLC25A22, SLC4A7, SLTM, SLX9, SMARCD2, SORBS2, SOX5, SPEG, SPG7, SRRM1, SSBP4, ST3GAL4, ST7, STARD3, STAT2, STOX1, STUB1, SUPT7L, SVIL, SYTL3, TAF1D, TAFAZZIN, TAMALIN, TARDBP, TAX1BP1, TEX9, TFG, THBS3, TLE3, TMEM106C, TMEM218, TMF1, TMTC4, TOM1, TOX4, TP53BP1, TPM1, TRIM24, TRIT1, TROAP, TRRAP, TSC1, TSEN15, TSPAN17, TTC19, TTLL3, UBE2J2, UBE2T, UBL5, ULK3, UROD, USP54, USP8, VARS1, VEGFA, WBP1, WDR35, WDR73, WHR1, WWC2, ZC3H11A, ZC3H14, ZC3H18, ZDHHC4, ZFAND1, ZFP90, ZFPL1, ZHX3, ZNF160, ZNF180, ZNF232, ZNF461, ZNF544, ZNF610, ZNF740, ZRANB3, ZSCAN26, ZSWIM8

Column: mmc7.xlsx-A5SS_FDR_0_53_p_0_05_no_duplic-Unnamed_26; mmc7.xlsx-A5SS_Heatmap_no_dup_Z_score_cal-Unnamed_1; mmc7.xlsx-A5SS_Heatmap_no_dup_Z_score_cal-Unnamed_14
Caption: as heatmaps based on their Z scores (Figure 4E; Figure S8; Tables S14, S15, **S16**)  Table S16. Values for heatmap plot for splicing category A5SS and A3SS
Genes (303): ABCA5, ABCB8, ACAA1, ACAD9, ADAMTS19, ADAMTS6, ADD1, AFG2B, AIRIM, ALG9, ALKBH6, ALS2CL, AP1G1, AP1G2, AP4M1, AREL1, ARHGAP26, ARHGEF40, ASAH1, ASAP3, ASPSCR1, ATAD2B, ATF7, ATOSA, ATP11B, ATXN2, AUP1, BDH2, BICD1, BLTP2, BLVRB, BRCA1, BUD23, BZW2, C12orf57, C18orf54, C6orf136, CALD1, CARD19, CASP3, CCDC24, CCDC57, CCDC91, CCHCR1, CDK10, CDK18, CDK5RAP3, CDK7, CENPC, CEP295, CEP41, CEP83, CFL2, CHIC2, CHMP4A, CIZ1, CLIP4, CLK3, CLPX, CMTR1, COPS3, CPEB1, CPNE1, CPSF7, CPT1C, CPT2, CREB3L4, CSPG5, DDX56, DET1, DISC1, DNAH14, DNAJC17, DNAJC19, DUS3L, DVL1, DYNC2I1, ECT2, EFR3A, ELMOD3, ESPL1, ETFRF1, EWSR1, EXD3, EZH2, FAHD2A, FAHD2B, FAM114A2, FASTK, FAXDC2, FBLIM1, FBXL12, FBXW5, FLNB, FLOT2, FOXP1, GALT, GAPVD1, GCFC2, GNL3, GOSR2, GPRC5C, HAUS1, HEMK1, HEY1, HOOK2, HUWE1, IFI27L1, IFI35, IFI6, IFT22, IKBKB, ILKAP, INPP4A, IRF2BP2, ITCH, ITPRID2, KANSL2, KAT6A, KBTBD2, KCTD18, KDM5C, KIAA0319L, KIF21A, L3MBTL1, LARP7, LAS1L, LIG1, LPIN3, LTBP1, MAGI2, MAPK10, MAPK8IP3, MAPRE3, MAU2, MBD5, MED23, MGME1, MLX, MMS19, MPRIP, MRPL11, MRPL52, MRRF, MTA3, MTCH1, MTF2, MTRF1L, MYL6, NAA10, NAA60, NCOR1, NCOR2, NDUFAF6, NEBL, NECAP1, NELFCD, NETO2, NEURL4, NFATC1, NOLC1, NPEPPS, NPHP1, NPRL2, NT5C, NTAN1, NUCB2, NUDT1, NUDT4, OCIAD1, OGFOD1, OPN3, OSGEPL1, OVGP1, PABPC4, PACS2, PARN, PASK, PCBP4, PEX5, PHKG2, PIDD1, PIGG, PIGT, PKMYT1, PLCB2, PLD3, PLEC, PLPPR2, PNCK, PNKP, POLM, PPP1R7, PRDM10, PRMT1, PRP4K, PRPS2, PSMA4, PTGES3L-AARSD1, PTK2, PTK2B, PYROXD1, PYROXD2, RAB17, RABL2B, RAD51C, RBCK1, RDH13, REX1BD, RGS9, RHOC, RMP64, RPL17, RPP21, RPUSD1, SAMD11, SDAD1, SDR39U1, SELENBP1, SERF2, SERGEF, SF3B1, SGCE, SH3RF2, SLC25A19, SLC25A22, SLC4A7, SLTM, SLX9, SMARCD2, SORBS2, SOX5, SPEG, SPG7, SRRM1, SSBP4, ST3GAL4, ST7, STARD3, STAT2, STOX1, STUB1, SUPT7L, SVIL, SYTL3, TAF1D, TAMALIN, TARDBP, TAX1BP1, TBC1D7, TEX9, TFG, THBS3, TLE3, TMEM106C, TMEM218, TMF1, TMTC4, TOM1, TOX4, TP53BP1, TPM1, TRIM24, TRIT1, TROAP, TRRAP, TSC1, TSEN15, TSPAN17, TTC19, TTLL3, UBE2J2, UBE2T, UBL5, ULK3, UROD, USP54, USP8, VARS1, VEGFA, WBP1, WDR35, WDR73, WHR1, WWC2, ZC3H11A, ZC3H14, ZC3H18, ZDHHC4, ZFAND1, ZFP90, ZFPL1, ZHX3, ZNF160, ZNF180, ZNF232, ZNF461, ZNF544, ZNF610, ZNF740, ZRANB3, ZSCAN26, ZSWIM8

Column: mmc7.xlsx-A5SS__values_for_heatmap_Plot-geneSymbol
Caption: as heatmaps based on their Z scores (Figure 4E; Figure S8; Tables S14, S15, **S16**)  Table S16. Values for heatmap plot for splicing category A5SS and A3SS
Genes (103): ABCA5, ABCB8, ACAD9, AIRIM, AP1G1, ARHGAP26, ASPSCR1, ATAD2B, ATXN2, BICD1, BLTP2, BLVRB, BRCA1, C18orf54, CALD1, CARD19, CASP3, CCDC24, CCDC57, CCHCR1, CEP295, CEP83, CPEB1, CREB3L4, CSPG5, DISC1, DNAH14, DVL1, EFR3A, ELMOD3, ESPL1, FASTK, FBXL12, FBXW5, GAPVD1, HOOK2, IFI35, IFI6, IKBKB, INPP4A, IRF2BP2, ITPRID2, KANSL2, KAT6A, KIAA0319L, L3MBTL1, LIG1, MAGI2, MAPRE3, MBD5, MTA3, NAA60, NDUFAF6, NECAP1, NFATC1, NPHP1, NUDT4, OVGP1, PASK, PIDD1, PKMYT1, PLCB2, PLEC, PLPPR2, POLM, PRDM10, PRMT1, PYROXD1, RAB17, RABL2B, REX1BD, RGS9, RPL17, RPUSD1, SAMD11, SERF2, SERGEF, SGCE, SLC25A19, SLX9, SOX5, SPG7, STOX1, SYTL3, TARDBP, TBC1D7, TMEM106C, TROAP, TRRAP, ULK3, USP54, USP8, VEGFA, WBP1, ZFP90, ZHX3, ZNF160, ZNF180, ZNF232, ZNF461, ZNF610, ZRANB3, ZSCAN26

Column: mmc7.xlsx-A3SS_FDR_0_52_p_0_05_no_duplic-Unnamed_25; mmc7.xlsx-A3SS_Heatmap_no_dup_Z_score-Unnamed_0
Caption: as heatmaps based on their Z scores (Figure 4E; Figure S8; Tables S14, S15, **S16**)  Table S16. Values for heatmap plot for splicing category A5SS and A3SS
Genes (455): ABCB4, ABCC10, ABI2, ACADVL, ACTG1, ADAM17, ADAMTS6, ADAT1, ADCY3, ADGRA3, ADGRL1, ADHFE1, ADSS1, AEBP1, AFF1, AGFG1, AHDC1, AKAP1, AKAP7, ALKBH6, AMT, ANKHD1, ANKRD10, ANKRD13D, AP2S1, AP5Z1, APRT, APTX, ARF4, ARHGAP33, ARID3B, ARL6IP4, ARMCX4, ARRB2, ASDURF, ATG16L2, ATP11A, ATP13A1, ATP5MC3, B4GALT3, BANP, BCLAF1, BLTP1, BMP1, BMPER, BRCA1, BRD8, BRPF3, BSCL2, BTN2A1, C17orf75, CAMK2B, CAMSAP2, CANX, CAPN10, CARS1, CARS2, CC2D1A, CCDC138, CCDC93, CCNB1, CD151, CD200, CD46, CDC16, CDC34, CDCA3, CDCA7L, CDK13, CDK5RAP2, CELF3, CENPO, CEP57L1, CEP97, CHCHD6, CHD1L, CHERP, CIART, CIT, CLASP2, CLCC1, CLCN2, CLCNKA, CLK3, CMTM3, CNOT3, CNTROB, COG2, COG4, COL5A1, COL6A2, COPA, COPS3, CPLANE1, CPT1C, CRYZL1, CS, CUX1, CWF19L1, D2HGDH, DCXR, DDX41, DDX54, DESI2, DMTF1, DNASE1, DNM1, DRC12, DTNBP1, DUS1L, DUS3L, DYNC2H1, DYRK1A, EFHC1, EHMT1, EIF2B4, EIF4A1, EIF4G1, EMSY, ENAH, ENTPD6, EPB41, EPB41L3, EPN2, ESRRA, EXOSC10, EXOSC8, EYA1, FAAH, FAM133B, FAM135A, FAM149A, FAM161A, FAM193B, FAM20A, FAM3A, FBXO17, FCF1, FDXR, FKBP7, FLOT1, FLYWCH1, FN1, FNBP1, FOXM1, FSD1, FSTL5, FTCD, GALE, GALT, GFUS, GIGYF2, GLCCI1, GMIP, GOLGA7, GPHRA, GRAMD2B, GUCD1, GUCY1A1, GUCY1B1, HARS2, HCFC1, HDAC7, HEATR3, HECTD1, HELZ, HERPUD1, HMGN1, HPS3, HSPBP1, HTT, ICE2, IKBKB, IL17RC, INCA1, INO80E, IPO4, ITCH, ITFG1, KATNB1, KDM1B, KDM5C, KHDC4, KHNYN, KLHDC9, LARP4, LETMD1, LIMA1, LIMCH1, LLGL2, LRRC45, LTBP1, LUC7L3, MAN2A2, MAP9, MAPKBP1, MARF1, MARK1, MARK2, MBD1, MDM4, MECOM, MED24, MEIS3, METTL17, METTL5, MFSD8, MGRN1, MICAL1, MICALL2, MIER1, MKLN1, MKS1, MLLT10, MMS19, MORF4L2, MOSPD3, MPDU1, MPHOSPH9, MRE11, MSH5, MST1, MSTO1, MTFP1, MUTYH, MYL6, MYO19, NAA50, NAGK, NAT9, NCAM1, NCOR1, NDRG2, NDUFAF5, NFRKB, NOC2L, NOS1AP, NPRL2, NR1H2, NR1H3, NR2C1, NSFL1C, NSUN3, NUDT4, NUP214, NUSAP1, OCEL1, OGA, OSGEPL1, PAAF1, PACSIN3, PARP2, PBRM1, PCDH17, PCDH18, PCGF1, PDE4DIP, PDIA4, PDPR, PDXDC1, PER1, PER3, PES1, PEX5, PGGHG, PHC1, PHF20L1, PHF21A, PHF23, PHRF1, PICK1, PIGQ, PILRB, PKP4, PLA2G15, PLAGL1, PLD3, PNPLA8, PNRC2, POGZ, POLD1, POLG, POLH, PORCN, PPARGC1A, PPFIA4, PPIG, PPP1R12A, PPP1R21, PPP4C, PPP4R1, PPP4R2, PPP6R2, PPP6R3, PPWD1, PQBP1, PRELID1, PRKAG1, PROSER3, PRPF31, PRR5, PRUNE1, PSAP, PSMA3, PTMS, PTOV1, PXN, QKI, QPCTL, RAB34, RABL6, RAD9A, RAP1GAP, RASAL2, RASGEF1B, RASSF4, RBM23, RBM33, RBM39, RBM5, RCE1, REEP2, RENBP, RFC1, RHBDF1, RHOT2, RIPOR1, RMC1, RNF167, RNF220, RNF44, RNPC3, RPAIN, RPL27A, RPP21, RPS24, RUSC1, RYK, SAP130, SCAF11, SDHA, SEC31B, SECISBP2, SEPTIN2, SEPTIN5, SEPTIN8, SF3B1, SFPQ, SGSM3, SHFL, SHISA5, SLC11A2, SLC22A5, SLC25A39, SLC2A11, SLC35B1, SLC37A3, SLC39A3, SLC3A2, SLC43A3, SLC44A2, SLC44A3, SLC75A1, SLFN13, SLTM, SMARCAD1, SMYD5, SNAP23, SNRPN, SNX5, SPAG5, SRSF11, ST3GAL5, STARD3, STRADA, STRIP1, SULF2, SYMPK, SZT2, TAF1, TAF1A, TBC1D16, TCF4, TCOF1, TGFBR1, TGFBR3, THADA, THOC1, TIAL1, TIMELESS, TMCO6, TMEM120A, TMEM161A, TMEM214, TMEM216, TMEM218, TMEM25, TMEM94, TNNT1, TNS1, TP53I13, TPP2, TPRKB, TRA2A, TRAPPC2L, TRERF1, TRIM66, TRIP6, TRMU, TRRAP, TSC2, TTC31, TTC7B, TTK, TTLL4, U2AF1L4, UBE2O, UBR4, URM1, USF2, USP33, USP5, VAC14, VEZT, VPS28, WASHC4, WDR31, WDR45, WDR45B, WDR47, WDR83, WHAMM, WNT2, YAF2, YIPF5, ZBTB44, ZC3HC1, ZDHHC11, ZDHHC16, ZMAT1, ZNF140, ZNF213, ZNF250, ZNF302, ZNF384, ZNF461, ZNF462, ZNF512, ZNF561, ZNF589, ZNF618, ZNF692, ZNF7, ZNF711, ZNF764

Column: mmc7.xlsx-A3SS_FDR_0_52_p_0_05_no_duplic-Unnamed_26; mmc7.xlsx-A3SS_Heatmap_no_dup_Z_score-Unnamed_1; mmc7.xlsx-A3SS_Heatmap_no_dup_Z_score-Unnamed_14
Caption: as heatmaps based on their Z scores (Figure 4E; Figure S8; Tables S14, S15, **S16**)  Table S16. Values for heatmap plot for splicing category A5SS and A3SS
Genes (454): ABCB4, ABCC10, ABI2, ACADVL, ACTG1, ADAM17, ADAMTS6, ADAT1, ADCY3, ADGRA3, ADGRL1, ADHFE1, ADSS1, AEBP1, AFF1, AGFG1, AHDC1, AKAP1, AKAP7, ALKBH6, AMT, ANKHD1, ANKRD10, ANKRD13D, AP2S1, AP5Z1, APRT, APTX, ARF4, ARHGAP33, ARID3B, ARL6IP4, ARMCX4, ARRB2, ASDURF, ATG16L2, ATP11A, ATP13A1, ATP5MC3, B4GALT3, BANP, BCLAF1, BLTP1, BMP1, BMPER, BRCA1, BRD8, BRPF3, BSCL2, BTN2A1, C17orf75, CAMK2B, CAMSAP2, CANX, CAPN10, CARS1, CARS2, CC2D1A, CCDC138, CCDC93, CCNB1, CD151, CD200, CD46, CDC16, CDC34, CDCA3, CDCA7L, CDK13, CDK5RAP2, CELF3, CENPO, CEP57L1, CEP97, CHCHD6, CHD1L, CHERP, CIART, CIT, CLASP2, CLCC1, CLCN2, CLCNKA, CLK3, CMTM3, CNOT3, CNTROB, COG2, COG4, COL5A1, COL6A2, COPA, COPS3, CPLANE1, CPT1C, CRYZL1, CS, CUX1, CWF19L1, D2HGDH, DCXR, DDX41, DDX54, DESI2, DMTF1, DNASE1, DNM1, DRC12, DTNBP1, DUS1L, DUS3L, DYNC2H1, DYRK1A, EFHC1, EHMT1, EIF2B4, EIF4A1, EIF4G1, EMSY, ENAH, ENTPD6, EPB41, EPB41L3, EPN2, ESRRA, EXOSC10, EXOSC8, EYA1, FAAH, FAM133B, FAM135A, FAM149A, FAM161A, FAM193B, FAM20A, FAM3A, FBXO17, FCF1, FDXR, FKBP7, FLOT1, FLYWCH1, FN1, FNBP1, FOXM1, FSD1, FSTL5, FTCD, GALE, GALT, GFUS, GIGYF2, GLCCI1, GMIP, GOLGA7, GPHRA, GRAMD2B, GUCD1, GUCY1A1, GUCY1B1, HARS2, HCFC1, HDAC7, HEATR3, HECTD1, HELZ, HERPUD1, HMGN1, HPS3, HSPBP1, HTT, ICE2, IKBKB, IL17RC, INCA1, INO80E, IPO4, ITCH, ITFG1, KATNB1, KDM1B, KDM5C, KHDC4, KHNYN, KLHDC9, LARP4, LETMD1, LIMA1, LIMCH1, LLGL2, LRRC45, LTBP1, LUC7L3, MAN2A2, MAP9, MAPKBP1, MARF1, MARK1, MARK2, MBD1, MDM4, MECOM, MED24, MEIS3, METTL17, METTL5, MFSD8, MGRN1, MICAL1, MICALL2, MIER1, MKLN1, MKS1, MLLT10, MMS19, MORF4L2, MOSPD3, MPDU1, MPHOSPH9, MRE11, MSH5, MST1, MSTO1, MTFP1, MUTYH, MYL6, MYO19, NAA50, NAGK, NAT9, NCAM1, NCOR1, NDRG2, NDUFAF5, NFRKB, NOC2L, NOS1AP, NPRL2, NR1H2, NR1H3, NR2C1, NSFL1C, NSUN3, NUDT4, NUP214, NUSAP1, OCEL1, OGA, OSGEPL1, PAAF1, PACSIN3, PARP2, PBRM1, PCDH17, PCDH18, PCGF1, PDE4DIP, PDIA4, PDPR, PDXDC1, PER3, PES1, PEX5, PGGHG, PHC1, PHF20L1, PHF21A, PHF23, PHRF1, PICK1, PIGQ, PILRB, PKP4, PLA2G15, PLAGL1, PLD3, PNPLA8, PNRC2, POGZ, POLD1, POLG, POLH, PORCN, PPARGC1A, PPFIA4, PPIG, PPP1R12A, PPP1R21, PPP4C, PPP4R1, PPP4R2, PPP6R2, PPP6R3, PPWD1, PQBP1, PRELID1, PRKAG1, PROSER3, PRPF31, PRR5, PRRC2B, PRUNE1, PSAP, PSMA3, PTMS, PTOV1, PXN, QKI, QPCTL, RAB34, RABL6, RAD9A, RAP1GAP, RASAL2, RASGEF1B, RASSF4, RBM23, RBM33, RBM39, RBM5, RCE1, REEP2, RENBP, RFC1, RHBDF1, RHOT2, RIPOR1, RMC1, RNF167, RNF220, RNF44, RNPC3, RPAIN, RPL27A, RPP21, RPS24, RUSC1, RYK, SAP130, SCAF11, SDHA, SEC31B, SECISBP2, SEPTIN5, SEPTIN8, SF3B1, SFPQ, SGSM3, SHFL, SHISA5, SLC11A2, SLC22A5, SLC25A39, SLC2A11, SLC35B1, SLC37A3, SLC39A3, SLC3A2, SLC43A3, SLC44A2, SLC44A3, SLC75A1, SLFN13, SLTM, SMARCAD1, SMYD5, SNAP23, SNRPN, SNX5, SPAG5, SRSF11, ST3GAL5, STARD3, STRADA, STRIP1, SULF2, SYMPK, SZT2, TAF1, TAF1A, TBC1D16, TCF4, TCOF1, TGFBR1, TGFBR3, THADA, THOC1, TIAL1, TIMELESS, TMCO6, TMEM120A, TMEM161A, TMEM214, TMEM216, TMEM218, TMEM25, TMEM94, TNNT1, TNS1, TP53I13, TPP2, TPRKB, TRA2A, TRAPPC2L, TRERF1, TRIM66, TRIP6, TRMU, TRRAP, TSC2, TTC31, TTC7B, TTK, TTLL4, U2AF1L4, UBE2O, UBR4, URM1, USF2, USP33, USP5, VAC14, VEZT, VPS28, WASHC4, WDR31, WDR45, WDR45B, WDR47, WDR83, WHAMM, WNT2, YAF2, YIPF5, ZBTB44, ZC3HC1, ZDHHC11, ZDHHC16, ZMAT1, ZNF140, ZNF213, ZNF250, ZNF302, ZNF384, ZNF461, ZNF462, ZNF512, ZNF561, ZNF589, ZNF618, ZNF692, ZNF7, ZNF711, ZNF764

Column: mmc7.xlsx-A3SS__values_for_heatmap_Plot-geneSymbol
Caption: as heatmaps based on their Z scores (Figure 4E; Figure S8; Tables S14, S15, **S16**)  Table S16. Values for heatmap plot for splicing category A5SS and A3SS
Genes (144): ADCY3, ADGRL1, ADHFE1, ADSS1, AKAP7, ANKRD10, ANKRD13D, APTX, ARHGAP33, ARID3B, ASDURF, BANP, BLTP1, BRCA1, CAMK2B, CAMSAP2, CAPN10, CC2D1A, CD151, CELF3, CENPO, CEP97, CIART, CIT, CLASP2, CLCNKA, D2HGDH, DDX41, DESI2, DNASE1, DRC12, DYNC2H1, EIF4A1, EMSY, ENTPD6, EPB41, EPN2, ESRRA, EYA1, FAAH, FAM149A, FAM193B, FAM20A, FAM3A, FDXR, FKBP7, FLYWCH1, FSTL5, GALT, GLCCI1, GPHRA, HECTD1, HMGN1, ICE2, INCA1, KHDC4, LETMD1, MAN2A2, MAP9, MARF1, MARK1, MDM4, MECOM, MFSD8, MICALL2, MIER1, MMS19, MPHOSPH9, MSH5, MYO19, NFRKB, NOS1AP, NPRL2, NSUN3, NUP214, NUSAP1, OCEL1, OSGEPL1, PAAF1, PCDH17, PCDH18, PDE4DIP, PER3, PHF21A, PLAGL1, PLD3, PNPLA8, POLH, PORCN, PPFIA4, PPP1R12A, PPP4R1, PROSER3, PRUNE1, QKI, RAD9A, RASAL2, RASGEF1B, RBM33, RCE1, REEP2, RFC1, RNF167, RNF44, RNPC3, RPS24, RUSC1, SEC31B, SECISBP2, SF3B1, SHISA5, SLC25A39, SLC39A3, SLC3A2, SLC44A3, SLFN13, SLTM, SMYD5, SNX5, SPAG5, SZT2, TAF1A, TBC1D16, TGFBR3, TMEM25, TNS1, TRERF1, TRIM66, TTC31, USP33, WASHC4, WDR31, WHAMM, YAF2, ZDHHC11, ZMAT1, ZNF250, ZNF461, ZNF512, ZNF618, ZNF692, ZNF7, ZNF711, ZNF764
